Paper: PMC13721194
Source: Rummagene, which extracts columns of genes from supplementary tables. Genes are given as human symbols even where the study used another organism, and not in the table's order.

Column: 41232_2026_437_MOESM11_ESM.pdf-0-Gene_symbol
Genes (12): CCL3 CFH CSF2 CXCL1 CXCL2 CXCL8 DDIT3 F13B GAPDH HSPA5 IL6 TRAF1
